Paper: PMC6004954
Gene lists read by software from the paper's tables and supplementary files (Rummagene). Names were converted to human gene symbols, whatever the organism studied; row order is not kept.

Column: thc-26-thc174141.nxml--RS
Caption: selected by the different AFT methods in Lung cancer dataset were shown in Table **7**  The disease related genes selected by different AFT methods in lung cancer datasetWWP1TRA2AHUWE1CCL21ADMPHKG1HLA-CRPS29DOC2AATRXENPP2ZNF148TFAP2CTNNC2RAD23B
Genes (14): LLGL1 RPL23 PHKG1 PFN1 HUWE1 TRA2A ENPP2 SMAD4 CFTR POLR2A DYNLT3 TEK WWP1 DOC2A

Column: thc-26-thc174141.nxml--Lasso
Genes (14): RPL36AL ADM PBXIP1 ZNF148 TNNC2 TFAP2C DOC2A HUWE1 RPS29 CCL21 TRA2A HTR6 HLA-C WWP1

Column: thc-26-thc174141.nxml--EN
Genes (15): PEX7 RPL36AL SERINC3 GNS ADM DOC2A ZNF148 HUWE1 TRA2A INHA CCL21 WWP1 HLA-C RPS29 ATRX

Column: thc-26-thc174141.nxml--SCAD
Genes (15): TRA2A PHKG1 DOC2A CCL21 ENPP2 RAD23B HUWE1 HLA-C ZNF148 TNNC2 ATRX ADM WWP1 TFAP2C RPS29
